Paper: PMC10720361
Gene lists read by software from the paper's tables and supplementary files (Rummagene). Names were converted to human gene symbols, whatever the organism studied; row order is not kept.

Column: Table4.XLSX-Sheet1-Unnamed_14
Caption: Click here for additional data file
Genes (650): ERGIC2, PLTP, CYP3A7, BCL2, CRPPA, EPSTI1, TNKS, FRZB, SLC4A4, PILRB, DISP1, HFE, OTUD4, RAB5A, SLC29A1, MPP7, POLR1F, SLC30A10, BMP2, KLHL38, BCL11A, HLA-B, TRIP11, HSCB, YAP1, ARID5B, CYFIP1, EBF1, CORO6, CCDC34, SPATA20, EI24, PSEN2, SYN2, CABLES1, FEZF1, NFE2L3, FAT3, HSP90B1, MICALL1, TET2, TBX15, C16orf95, GAS1, AP1B1, PRRX1, DLX6, LRATD2, TSC22D2, FGF9, SULT1E1, PRKCE, ANK3, SEPTIN9, TRPC4AP, XKR6, FMN2, ARMH3, TMEM119, EYA1, ERCC1, MAPT, PTBP1, DCUN1D1, PCNX3, DUSP5, IRS1, MS4A4E, DICER1, RERE, CBX1, CAMSAP2, SLX4IP, NAB1, AXIN1, MAP2K2, DDHD1, KCNE2, HMGCLL1, ZNF460, RUNX1, ACTL7B, ITGA9, FMNL2, PLEKHG4, SOX5, CYLD, CSNK1G3, PHLDB1, LYZL1, NFIC, INSC, DOCK5, MUSK, LAMC2, MED13L, TIAM2, GORAB, PPP6R2, PCOLCE2, SBNO2, TNFSF11, KLF9, TANGO6, CCND2, VAPA, TCF7L1, ADAMTS5, PCGF3, DENND1A, ZEB2, LITAF, MERTK, SYNE1, ZNF484, PLEKHM3, ZNF366, ENPP2, FAM111A, BLK, MPHOSPH9, PLPP3, ZNF800, PTPDC1, MRPS28, MEIS1, LINGO1, ADCY9, ANKFN1, SUPT3H, EPB41L2, ZFHX4, JAZF1, GAS7, FAM3C, MRPS6, CPED1, SMAD3, STARD3NL, ADRA1D, CTSS, ERO1A, ASXL2, SHBG, LARP1, FGFRL1, FAM193B, FRS2, KCNJ16, STK10, LHX9, MKX, PITX1, DEFB130A, CDKAL1, CDC5L, IRX5, UBP1, AXL, PEX14, KANSL2, LCORL, SNX20, MSRB3, ASIP, ANXA9, PPP1R11, EYA2, GMDS, CPEB2, MECOM, KLF6, RAB11FIP4, IL17B, ADAMTS6, ITGA1, PRKAG3, SCAP, AGMO, PPP1R9B, LGR6, LYPLAL1, KDR, ANAPC1, DYNC1I1, PAPSS2, CLYBL, CRB1, FAM20A, PPARD, SPRY1, SMG1, BANF2, BAG5, TXN2, TBX3, CRYGN, PTPN1, MSRA, BARX1, BNC2, INPP5A, SAMD12, WNT5B, CCBE1, NFIA, ZNF32, VPS13B, ACTR2, LNPK, GRB10, SNX11, RARB, RBMS3, BCL2L10, EMP1, CCDC170, CNOT4, SLC35F1, SLC7A10, BAMBI, BCAS3, NUF2, LIF, PLPP1, ZBTB17, BMP4, RPS12, DMC1, GSDMC, PDHX, BLID, CTNNB1, DUSP10, QKI, GGT7, HS6ST1, DGKQ, KCNMA1, MS4A3, ZHX3, FGF1, RREB1, SDHAF3, NGEF, ETS2, NFATC1, PCNT, BICC1, SPG7, LRMDA, TLE3, SLC37A2, TULP4, LIN28B, GAL, DHRS12, FERMT1, WIPF3, LEF1, TMEM92, FANCE, WNT16, ZNF423, WNT4, TGFA, MC4R, CCDC91, RANGAP1, OR4C12, SEMA6D, SMG6, MYH9, TANC1, ZBTB40, MLPH, MBL2, EEF1AKMT2, CYP19A1, PDE8A, SSPN, LOXL1, KIAA1671, TMEM135, ZNF283, HLA-G, TGFBI, ICA1L, HM13, MARK3, MTX2, NTN1, KIAA2012, RAD51B, COL21A1, NCAM1, TGFBR3, DAB2, FOXK2, TGFB2, ARHGEF28, ARHGAP25, SCNN1G, PKD2L1, POLG2, ATP2B1, LEKR1, ADAMTSL1, WWC2, PTHLH, SEPTIN11, ZNF469, CREB5, FKBP4, ACYP2, KIF25, ARHGEF11, SALL1, BTN2A1, CACNA1C, PRXL2A, TIMP2, TJP1, ITK, ARID1B, DGKG, SYN3, OR14J1, DNMT3A, WNT1, BAHCC1, THRB, TIPARP, C7orf25, YDJC, RGMA, EVA1A, PHF2, ZNRF3, APCDD1, EQTN, IRF2BP2, EML6, NFAT5, SLC1A3, TRMT11, FBXO8, DCDC1, ELL, SLC22A16, SIX1, CLDN14, ANKRD50, RFNG, ZNF462, THBS3, TAOK1, PKNOX2, ABO, PKD1, CRTC3, ZBTB4, JUP, KLF4, CD164, CAPZB, CMC2, ITGA4, LRP5, FHOD3, DAAM2, HHIP, CDK6, NAV3, HAO1, XRCC4, SOBP, PSMD7, WDR5, MUC22, ZNRD2, ACTRT2, ABR, CETN3, SETBP1, GHR, NXN, FBLIM1, RAB18, PPP1R3B, L3MBTL3, FOXL1, HOXA13, TCIRG1, ZNF438, SEC14L1, PAPPA, ARHGAP24, PTX4, SULF1, SRP54, MEPE, TMED10, FBN2, FOXD1, HSF1, GREM2, HHAT, NFIB, FCHO2, USP3, SLC45A4, KCND2, SPTBN1, ISL1, PRAG1, CNTLN, HABP2, TLN2, CDH6, SFRP4, SLC8A1, TBX4, DEPTOR, ATE1, FZD7, INTU, PTPRZ1, MMP14, EIF3E, DOT1L, HDAC5, CALCRL, ERG, APOLD1, TNFRSF11B, ZNF827, ERC2, WLS, PALMD, PKDCC, CCDC117, FOXN3, TLN1, JAG1, PTPRJ, BAZ1A, PIK3R1, ZFHX3, MRPL28, MS4A4A, DNM3, PLXDC2, ADCY5, CRADD, HERC1, NDUFV2, GPC6, FSHB, NPVF, NEK6, IDUA, ZBED5, ZFYVE21, GNG7, ZCCHC24, MYLK4, LMX1B, CLXN, SLC14A2, ZBTB38, FTO, CD109, PKN2, TMT1A, MCTP2, RHPN2, DLG1, SLC38A6, SOST, GLI3, ARID3A, SERTAD2, CREBBP, DOCK9, PSMB3, TLK2, ARHGAP26, PROCR, DLC1, RSPO3, EEF2K, ARHGAP27, MGMT, SSH2, GRIFIN, HIVEP3, SIRAL2, HMHB1, WNT7B, C8orf34, PRKD2, FUBP3, CTSB, SAV1, NT5E, C12orf60, COLEC10, NIBAN2, GFRAL, MSMO1, TXLNB, NEBL, RAP1GAP, AMZ1, ENC1, TPCN2, GNG12, DLX5, HS3ST3B1, SHLD1, BCL2L11, COL1A1, EYA4, SORL1, DMP1, SMAD6, NAV1, WNT2B, DPP8, SASH1, PTCH1, MACF1, ZBED4, LRP1, HLA-DQA2, PGS1, BMP5, C6orf58, TTC32, CMIP, SOX6, TNFRSF11A, SPAG9, SMAD9, OXCT1, MICA, CFAP418, KLF11, NOS1AP, OTUD7B, FAT1, PTS, PPP1CB, RSPO2, FAM227A, C1D, MBD5, PLB1, ARHGAP15, MIMS1, ZBTB7C, SF3A3, SOX9, AHNAK, TRIM71, GTF2I, INSIG2, CLIC5, COL6A3, SSTR5, PCSK1, TNFRSF19, SOX4, TASOR2, APC, PDE7B, VTI1A, CRYZ, DHX35, SGIP1, MACC1, SMARCAD1, AKAP11, MICU2, NACA2, ERLIN1, BIN3, DAB2IP, PJA2, TTLL11, ARSB, TRPS1, PLAG1, PPCDC, HAND2, CYP26B1, RGS9, BOD1, SYNPO2, SEPTIN5, PPM1H, GRAMD1B, TBC1D1, OSM, CRHR1, FOXO1, ADGRD1, PSME4, ESR1, IRS2, PIEZO1, NAA38, CADM1, SPECC1, SMAD7, TOX3, NR2F2, PARP8, DDN, PRSS23, MEOX2, ALPL, TCF4, ARRDC2, HRH1, HMGA2, DST, FOS, SATB2, KIAA1614, ADAMTS14, DENND2B, EN1, CTPS1, CDK15, HOXD11, ZIC5, MPDZ, CSTF3, ATXN10, ADAM12, VEGFA, SLC38A9, SEMA3E, GPAT3, EPHA4, RPS6KA5, LPAR3, SENP7
